Gene lists read by software from the paper's tables and supplementary files (Rummagene). Names were converted to human gene symbols, whatever the organism studied; row order is not kept.

Genes (5): MSH2 MLH1 APC APBA1 RUNX2
Column: ijms-13-12556.nxml--Abbreviated_Genes
Caption: hMLH1, hMSH6, and hPMS2, and the full names of the genes are included in **Table 1**  Important genes in colon and pancreatic cancerhMSH2hMLH1hMSH6hPMS2APCRUNX2MINT1BRCA1/2PPARγ

Paper: PMC3497287
